Paper: PMC3766266 (part 87 of 105)
Gene lists read by software from the paper's tables and supplementary files (Rummagene). Names were converted to human gene symbols, whatever the organism studied; row order is not kept.

Column: 1476-4598-12-70-S6.xlsx-c2_all_v3_1_symbols_7ARACNE_FAe-Unnamed_395
Genes (219): ABHD1, ACTB, ADGRA2, AEBP2, AGTPBP1, AHCYL2, ANKRD20A1, ANPEP, AQP11, ARHGAP4, ARHGEF17, ASAP1, ASB9, ATP2B2, ATP6AP2, AVPI1, BAZ1A, BLMH, BLOC1S4, C1QL4, C6orf120, CAVIN1, CBY1, CCKAR, CCNH, CCT3, CD47, CD53, CDCA5, CDH2, CDK2AP1, CELF2, CFAP97, CHRNA9, CHST14, CIITA, CLASP2, CLCF1, COMMD1, COMMD5, COPS2, COPS7A, CPSF3, CPT2, CSRP2, CXCL11, CYC1, DDX17, DDX60, DLD, DSP, DUSP3, ECH1, ECHDC1, ECI1, EFNA5, EIF3J, EMILIN3, ENPP6, ENSA, EPHA4, EPHX1, EVA1C, FANCA, FIRRM, FNBP1, FTL, G6PD, GALNT1, GAS6, GEMIN4, GNA15, GNGT2, GRB10, GRP, GSN, GSTCD, HBEGF, HIF1A, HOMER1, HSBP1, HSPA8, HTR1F, IARS1, ICAM1, IDH2, IER3, IFI27L2, IGFBP4, IGFBP5, IL11RA, ITGA3, ITM2B, KIF11, KIF5A, KLK10, KNDC1, KRAS, KRT5, L1TD1, LAMP1, LBP, LTB4R, LTBP2, MAGOH, MAP7D2, MAPKAP1, MASTL, MDFIC, MED20, METRN, MGAT4A, MMP2, MPRIP, MRPL18, MSC, NAP1L4, NCAPH, NDRG4, NDUFA2, NEMP1, NFATC1, NIP7, NOP2, NPC1, NUAK1, OGFR, OGFRL1, OR10R2, PARP8, PCK2, PDE1A, PGAM5, PINK1, PIWIL1, PLA2G12A, PLD3, PLEKHA3, PLOD1, PLPP2, PLSCR1, POLI, POT1, PPP1R15A, PPP3CC, PRC1, PRKDC, PTGES, PUDP, RAB6A, RAC2, RANBP1, RARG, RASGEF1B, RBBP4, RBM24, RBP4, RFX2, RGCC, RGMA, RNASE4, ROBO3, RPS6KA5, RWDD4, SKP2, SLC16A1, SLC20A1, SLC25A40, SLC30A5, SLC33A1, SLC8A1, SLFN5, SMIM7, SNAP29, SRGAP3, SSR1, STARD7, STX7, SULF1, SV2A, SVIL, SYK, SYNC, SYNE2, TIMM9, TK2, TKFC, TLK2, TMEM117, TMEM140, TMEM150A, TMEM278, TOMM70, TPP2, TREX2, TRIM16, TRIM32, TUB, TUBA1A, TUBB6, UAP1L1, UPP1, USH1G, UST, UTRN, UTS2, VEZF1, VPS26B, VSIR, WDR26, WDR41, WDR72, WWTR1, XCL1, ZC4H2, ZCCHC2, ZEB2, ZER1, ZMYM6

Column: 1476-4598-12-70-S6.xlsx-c2_all_v3_1_symbols_7ARACNE_FAe-Unnamed_396
Genes (216): ABCA4, ABCB1, ABHD10, ACAT2, ADGRE1, ADGRG1, ALAD, AMN, ANKRD35, APPBP2, ARHGAP35, ATP13A1, ATP5F1A, ATP6V1A, ATRX, B3GAT1, BMI1, BMP4, BRAP, BRD7, C1S, C3, CAPN10, CBL, CCDC160, CCKBR, CCL18, CCNA2, CCND3, CD44, CDCA2, CDH1, CDS2, CENPA, CETN3, CHAMP1, CKLF, CNOT1, COMP, CPEB2, CRYBB3, CSF3, CYP26B1, DBH, DGKD, DIABLO, DMAP1, DSC2, ECE1, EDC3, EIF3B, EPS8L1, EPYC, ERC1, FAM13B, FAM163A, FAM216B, FANCA, FCGR1A, FERMT2, FGFR4, FZD4, FZD8, G6PC3, GABRA4, GAREM1, GINS2, GLT8D1, GNA12, GOT1, GPC3, GPSM2, GSN, GTF2A2, HAS3, HDAC4, HDGFL1, HGD, HLA-DMA, HNRNPDL, HPSE, HTR2A, IDI1, IFI6, IL10RB, IL7, IMPDH1, ITGA6, JAML, KIF22, KIF23, KLF12, KNTC1, LCN2, LEF1, LRP4, LRRC40, LYSMD2, MAN2B1, MARCHF2, MARCHF9, MATR3, MCM5, MED12, MED6, METTL13, MICAL2, MKKS, MMP13, MOBP, MRPL33, MRPS6, MTCH2, MTPAP, NBPF3, NBR1, NDUFB7, NDUFB8, NFIX, NOA1, NOP14, NTAN1, OR2T29, ORC1, OSER1, OSGEPL1, P2RX2, PAPOLA, PCNP, PCSK1, PDE4DIP, PDGFD, PGAP4, PGK1, PGM1, PHB1, PIGA, PJA2, PKMYT1, PLAU, PLIN5, PLXNA2, PMM1, POU4F3, PRIM1, PRNP, PROKR1, PSMD1, PTEN, PTGS2, PTPN13, PTPRF, QSOX1, RANBP3, RBM14, RBM3, RDX, REV1, RGS2, RITA1, RNASEH2B, RRAS, RUNDC3A, RUNX1, SAMHD1, SCIN, SECISBP2L, SERPINE1, SERPING1, SHROOM2, SIGLEC7, SIKE1, SLC27A4, SLC2A3, SLC2A8, SNTA1, SPATA18, SPRING1, SPRY1, SRPX2, SRSF1, SSBP2, SSR2, STAT5B, TACC3, TARP, THUMPD2, TNFSF8, TP53INP2, TRAF5, TRIB2, TRIB3, TRPM4, TSC22D3, TSR3, UAP1, UBE2C, UPP1, VIM, VRK1, VWA8, WASHC5, WDR33, WDR36, WDR45, XRCC3, YPEL3, ZBTB2, ZEB1, ZFHX3, ZMYND15, ZNF207, ZNF219, ZNF317, ZNF451, ZNFX1

Column: 1476-4598-12-70-S6.xlsx-c2_all_v3_1_symbols_7ARACNE_FAe-Unnamed_397
Genes (213): AADAC, ABCC5, ACE, ACVR1, ACVR2A, ALDH6A1, ALMS1, ANGPT1, APCDD1L, ASB8, ATAD1, ATP5MC3, ATPAF1, AVPR1A, BACE2, BBS9, BCL10, BORA, BRD8, C1R, C3AR1, CALU, CAPN13, CASK, CCDC3, CCL3, CD55, CDC42, CEP295, CFDP1, CFH, CGN, CH25H, CHAC1, CHST3, CLEC11A, COL6A2, COX7A2L, CR1, CUL1, CX3CR1, CXCL2, CYB5R1, CYP1A1, CYP2A6, CYTH1, DBF4, DBI, DEGS2, DHRS4, DNAH5, DNAJC5, DPH5, DTNA, EBF1, ECEL1, EIF5, EIF5A, ELOVL2, EPB41L2, ERLIN1, FADS3, FAM174B, FAM216A, FBLN5, FGB, FLRT2, FLVCR1, FRMD4B, FRMD8, GABBR2, GALC, GCH1, GDF3, GDF9, GEMIN5, GLRX, GNAZ, GOLGA7B, GZMA, HCFC1, HOXD9, HRH1, HTR2B, IFIT1, IGIP, IL13RA1, IL1R1, IL1R2, IL27RA, IMPA1, INPP5B, ITPR1, JAM2, KDM2B, KLHDC8A, KPNA1, KRT76, LHX8, LILRB1, LILRB3, LMBRD1, LSM11, MAOB, MB, MBD3, MBLAC2, MBTPS1, MDM4, MED25, METTL4, MGAT1, MID2, MNDA, MOXD1, MRPS34, MT1H, NAP1L1, NCBP2, NCBP3, NCEH1, NELFE, NINJ1, NKX1-2, NKX2-3, NMU, NOL7, NPTN, NPTX1, NUDT6, OR6V1, OSBPL8, P4HTM, PGM3, PIAS1, PIGQ, PLAC8, PLEKHF2, PLK2, POLR2K, PPIP5K2, PRPSAP2, PRXL2A, PRXL2C, PTPN14, RAB11FIP5, RAB5A, RASSF3, RBFOX2, RBM25, RBM4, RBM47, RGS5, RNF123, ROR1, RPS6KA5, RTTN, RXRG, SAP30, SCD, SENP1, SERPINB7, SETD7, SFXN3, SLC38A5, SLC41A3, SLC4A10, SLC7A3, SLC8A1, SMC3, SNRPE, SPARC, SPIDR, SPINT1, SPRED2, SRPX2, SSR3, STK11, SUMO1, SYNCRIP, TCF7, TENM2, TGM2, THAP1, THRA, TIMP1, TMED4, TMEM201, TMX1, TNNT2, TOPAZ1, TPI1, TRAF6, TRIM16, TSC22D2, TWSG1, TYMS, UBLCP1, UBXN2A, UCK2, USP39, USP53, WNT3A, WNT9A, WTAP, XPO5, YIF1A, ZG16B, ZNF10, ZNF143, ZNF274, ZNF404, ZNF706

Column: 1476-4598-12-70-S6.xlsx-c2_all_v3_1_symbols_7ARACNE_FAe-Unnamed_398
Genes (214): AATF, ABT1, ACACB, ACOT7, ADCYAP1R1, ANKRD16, ANP32E, APLP2, ARHGAP45, ARHGAP8, ASAP2, ASCL1, ATF7IP, ATP5F1C, ATP6V1F, ATXN10, AVPR2, BHLHE40, BOLA1, C1QTNF3, CACNA1D, CCNB2, CCPG1, CCT7, CD1B, CDK19, CDKN1A, CENPU, CERCAM, CERS5, CHD1, CHMP1B, CLNS1A, CMSS1, COL2A1, CPD, CPSF1, CPT1A, CRADD, CREB3L2, CTSZ, CYB5R1, CYP11A1, DDB2, DIAPH1, DLAT, DNAJA2, DRAM1, DRC10, ECE1, EEF1D, ELOVL2, EPM2AIP1, F2RL3, FARS2, FBP1, FBXW7, FLCN, FMO1, FOXN3, GABBR1, GADD45B, GLI3, GNA11, GNAI1, GPI, GPR160, GRB14, GRIA1, H4C3, HADH, HAUS3, HCCS, HEATR3, HIBCH, HOOK2, HOXC13, HTR2C, IFT46, IFT70A, IGBP1, IGFBP4, IGSF3, ILF3, IRF1, ISG15, ITM2B, KALRN, KATNIP, KIF20B, KIT, KPNB1, KRT19, LRMDA, LRRC57, LSM11, LSM14A, MATK, MBP, MDH2, MID2, MORF4L1, MRM2, MSH6, MT2A, MTSS1, MUL1, MYH9, MYRF, NAA20, NALF1, NAMPT, NCOA3, NFE2L3, NMRK1, NOCT, NOTCH2, NPAS2, NUP107, OBSL1, OPHN1, OPRD1, OR2A12, OR7C1, OVOL1, P4HA1, PAQR3, PCDHGA2, PDCD11, PFKFB1, PGAM2, PHF19, PIK3IP1, PIMREG, PJA2, PKN2, PMEPA1, PNP, PPP2R5C, PRAC1, PREB, PRKAG2, PRMT2IP, PROM1, PRR11, PSD4, PTGS2, PTPN6, RAB3IP, RAB7A, RAD23B, RBP4, RCC1, RETSAT, RFC5, RGS5, RHBDF1, RNASE2, RPL14, RPL22, RPL32, RPL6, RPS27L, RPS6KB1, S100A9, SALL2, SECISBP2, SHCBP1, SIX6, SLC25A13, SLC25A25, SLC27A5, SLC2A4RG, SLC2A6, SLC33A1, SLC35A3, SLX1B, SMG7, SOCS5, SPON2, SPRING1, SSR4, TCEAL1, TCF3, TFRC, TINAGL1, TM6SF2, TMEM151B, TMEM39A, TNIP3, TOMM20, TOPBP1, TP73, TPO, TPP2, TRAM2, TRIM41, TSC2, TSPYL4, TUBB3, TUSC1, TUT7, TWF1, TXNDC9, VAV1, WWC3, WWP2, ZDHHC13, ZEB2, ZFR, ZNF219, ZNF557, ZNF608, ZNF638

Column: 1476-4598-12-70-S6.xlsx-c2_all_v3_1_symbols_7ARACNE_FAe-Unnamed_399
Genes (219): ABCE1, ACLY, ACOX2, ADARB1, AKAP19, ALOX5AP, ANXA3, ARAF, ARFGAP1, ARID5B, AURKA, BAG2, BASP1, BGN, BIN2, BTAF1, CACNG2, CCDC78, CCNE1, CCNE2, CDC45, CDCA5, CEMIP2, CENPA, CENPM, CEP120, CFAP45, CLN8, CNOT4, COBL, COCH, COL4A5, COQ6, COX7A1, CRACR2A, CREB1, CSK, CSTB, CUL3, DGKB, DIAPH2, DLST, DNM1L, DNM3, DPCD, DUSP5, EIF1, EPS8L3, EVI5, FAABTP, FAM89B, FBL, FBXW11, FEM1B, FOXD1, FTH1, FUS, FZD1, GABRA1, GBE1, GCC2, GLS2, GLT8D1, GNAS, GOLGA4, GOLM1, GPR35, GRK5, GTF2E2, H2AX, HIPK2, HMGXB4, HNF1B, HRH1, HSDL2, HTR4, IGFBP3, IMMT, IRF1, ISG20, ITFG2, ITPKA, ITPRIPL2, KCNC2, KIAA0040, KIF3C, KLF5, KLF6, KPNA2, LAMP2, LDB2, LIMCH1, LYRM9, MAF, MARCHF6, MARCKSL1, MASP1, MB, MGAT3, MKNK2, MOCOS, MPL, MRPL1, MRPL41, MRPL58, MRPS22, MSN, MSRB2, MTF2, MYG1, MYO10, NEURL2, NFS1, NKX6-2, NQO2, NR1H4, NRDE2, NSD2, NSMCE4A, NT5DC2, NUDT21, NUP62, ODC1, OR2A1, OTUB2, PARG, PAXBP1, PDCD7, PDE9A, PDPN, PFN2, PIGQ, PIH1D1, PIP5K1B, PKN2, PLA2G4A, PLPP3, PNPLA2, POLA1, POLDIP3, POLE, POLE2, PPIF, PPP1R12A, PRPF4, PRX, PTN, PTPRJ, PURA, RAB27A, RAB40C, RAD50, RASSF8, RCBTB1, REEP3, RFX3, RNF10, RNF170, RNF19A, RNPS1, RPRML, RUSC1, SDC2, SDK1, SENP6, SERINC3, SERPINF1, SETD1A, SF3B1, SIAH1, SKA1, SKP2, SLC16A3, SLC20A2, SLC22A6, SLC25A33, SLC35D2, SLC37A4, SLC7A5, SLC7A7, SMAD5, SNTG1, SPATA17, SREBF2, ST6GAL1, STARD7, STK25, STT3B, TAAR5, TAF10, TAGLN, TBL3, TFCP2, TFPI, TGIF2, TIMM17A, TMX1, TOGARAM2, TPST1, TRIB3, TRIM9, TTC9C, TUBA1A, TXNRD1, UAP1, VANGL1, VCL, VEZF1, VPS35, VPS35L, WFS1, WNT10B, ZCCHC7, ZIC1, ZNF232, ZNF280D, ZNF326, ZNF331, ZNRF1

Column: 1476-4598-12-70-S6.xlsx-c2_all_v3_1_symbols_7ARACNE_FAe-Unnamed_400
Genes (212): ABLIM1, ACHE, ACOX3, ACTG2, ACTR1B, ADAM17, AFF4, AHCY, AKAP11, AKAP3, APOA2, APOL3, APTX, AQP1, AREG, ARHGAP24, ARHGDIB, ATF1, ATP1A3, ATP23, ATP5F1A, BAX, BCL2L1, BIRC3, BMP8B, C1QTNF7, C9orf40, CALML5, CAMK2G, CASP1, CAV1, CCP110, CDADC1, CDCA7, CDHR5, CDR2L, CENPL, CEP350, CFAP74, CNDP2, COL4A2, COL4A5, COL8A1, COQ10B, CPOX, CPSF2, CPT1C, CRKL, CYP2R1, DAPK2, DARS1, DBP, DDA1, DDIT4, DEF8, DLG1, DLGAP2, DUSP6, EIF2B4, ELFN1, ELOA2, ENC1, ERMP1, EVA1B, EXO5, EXOG, FIGN, FLT3LG, FOXC1, GATA2, GBP2, GFPT2, GM2A, GPHN, GPNMB, GSS, GTPBP4, GUCY1A1, H2AC16, H2AC17, H2AX, H4C13, HLA-E, HOXC8, HS3ST3B1, HTATIP2, HTR5A, IARS1, IDS, IER5, IFI44, INF2, IQGAP3, IRF7, ISG20, KAT2B, KCNS2, KDM7A, KIF21B, KLHL41, KLK10, KLKB1, KPNA3, LAMB3, LIF, LIMS1, LOXL2, LPAR2, LSM3, LTBP3, MAB21L3, MAFB, MAGI2, MAPK8IP1, MBD6, MBTPS2, MCM2, MEF2A, MEIG1, METTL22, MNT, MRAP2, MRPL44, MTMR3, MTRFR, MYDGF, MYL4, MYOF, NAV3, NDUFA2, NDUFB8, NDUFS7, NKX3-2, NNAT, NUDT10, OCLN, ORAI3, OXCT1, OXR1, PDE4A, PDE4B, PEX3, PFN2, PIGO, PIKFYVE, PIM3, PIP4K2A, PKD1, PKM, POLR2B, PPBP, PRDX6, PREX1, PRTFDC1, PSMC4, PTPN20, PTPRJ, QRFP, RAB4B, RALB, RAP1B, RBBP6, RHOA, RIOX2, RNF216, RPL37, RRM2, RSF1, SAMD9L, SEC61A1, SELENOK, SERPIND1, SERPINH1, SETDB2, SLC12A2, SLC20A1, SLC22A8, SLC30A2, SLC30A6, SLC4A4, SPARC, SPDL1, SRSF3, SSB, ST6GAL1, TAB2, TAF1, TAF15, TAF1D, TBCA, TCEAL3, TFCP2L1, TMEM125, TOMM5, TRAF1, TTC3, UBAP2L, VDR, VEGFA, VOPP1, VPREB3, WSB2, ZDHHC13, ZEB2, ZFP91, ZMIZ2, ZNF248, ZNF335, ZNF445, ZNF821, ZSCAN2, ZWINT

Column: 1476-4598-12-70-S6.xlsx-c2_all_v3_1_symbols_7ARACNE_FAe-Unnamed_401
Genes (208): AADAC, AATF, ABI3BP, ACVRL1, AGTR2, AKAP11, AKAP12, AKT1, AP3M2, APBB1, APBB2, APP, AQP1, AQP3, ARG2, ASF1B, ATP1B3, BAX, BCAP31, BLM, BOP1, BRIX1, BRK1, BTG3, C16orf86, C3AR1, C4orf33, C9orf78, CALHM6, CALM3, CARD10, CASP4, CCNY, CD69, CDC42, CDV3, CDX1, CHTOP, CLDN1, CMKLR1, CMTM6, CORO1C, COX6B1, COX7A2, CPQ, CXCL1, CYLD, CYP4F8, CYP51A1, DHX36, DHX8, DLST, DLX5, DNAI3, DNMT1, DOCK1, DSP, DSTN, DUOXA1, ECPAS, ELOVL3, ELP5, ENSA, ENTPD4, EPHA1, EXOSC10, F3, FAM162A, FBL, FBXW10, FGF8, FHL1, FKBP4, FNDC3A, FTH1, G2E3, GAA, GADD45G, GMFB, GNAI2, GNG8, GNMT, GOLPH3L, GRAMD4, GRHL2, GSG1, GSN, GTF3A, GTPBP2, H1-2, HELLS, HERC1, HMGCL, HNRNPUL1, HTR6, IFFO1, IHH, IKZF2, IL1A, INCENP, INMT, KCNK13, KDM1A, KIF20B, KLF11, KLHL12, KLK6, KNTC1, KPNA4, LGR6, LIN52, MBD2, MCM6, MEFV, MFSD8, MLXIPL, MSI2, MXD1, MYO5C, NDUFAB1, NDUFB4, NEK4, NME1, NOLC1, NONO, NR3C2, NSD3, NUDCD1, OGDH, OR1J1, OTOP2, PAM, PARG, PARN, PCDH17, PCDH9, PCID2, PCK1, PDE4A, PDLIM1, PEX1, PGM2, PLD1, PLEC, PLPP5, PNP, PPP3CB, PRELID1, PRR3, PTGER4, PTX3, RAB31, RAB34, RAPGEF2, REPIN1, RIN2, RIPOR1, RMDN3, RNF8, RORA, RPA3, RPL39L, RPS20, RTN2, SERPINI2, SHMT1, SLC25A36, SLC30A7, SLC38A1, SLC7A11, SLTM, SMAD1, SMIM14, SORBS1, SPAG1, SPRY4, SPTLC2, SRSF1, SUPT6H, SYCP3, SYPL1, SYT1, SYT4, TAAR2, TBCC, TFRC, TLCD1, TMEM139, TMX3, TNFRSF8, TNFSF11, TOMM40, TTL, UBA5, UBC, VEGFB, VGLL4, VTN, WDR36, WDR81, WFDC2, WHR1, YKT6, ZBTB16, ZDHHC3, ZNF134, ZNF76, ZW10

Column: 1476-4598-12-70-S6.xlsx-c2_all_v3_1_symbols_7ARACNE_FAe-Unnamed_402
Genes (216): ABAT, ABCC4, ABCG2, ABHD11, ACRBP, ADAM22, ADORA2B, AHR, AMPH, ANKMY2, ANP32A, ANTKMT, ANXA1, APTX, ARSI, ARTN, ASB5, ATG16L2, ATL1, ATOX1, ATR, ATRN, AURKA, BAP1, BCL2L2, BCL3, BMP5, BOLA1, BRCA1, BRSK2, C1orf122, CA4, CARD19, CAT, CCNB2, CCSER2, CDC6, CDC7, CDCA8, CDKN2C, CDKN2D, CEP43, CHAD, CHST5, CHTOP, COL3A1, COMMD10, COX6A1, CRYBA1, CST6, CTSL, CWH43, DCN, DCXR, DDX25, DDX51, DIPK1A, DNM1L, DSCAM, EBNA1BP2, EIF2AK3, EIF4G2, EMC2, EMX1, ENO3, ERBB4, ERI1, ETS2, ETV6, EXTL1, F7, FAM120A, FARSB, FAXDC2, FBRSL1, FERMT1, FKBP11, FLRT2, FYN, GJB3, GPR3, GPR55, GPR88, GSTP1, GTSE1, H2AC15, H3-3B, HLA-B, HSPA13, HTR7, IDH3B, IGFBP6, IL10RA, INSL4, ITPK1, KCNA1, KDELR3, KIAA0930, KIAA1958, KLK10, KPNA5, KRT18, KYAT1, LAMP2, LCORL, LEPROT, LEPROTL1, LHPP, LIMK2, LRRC2, LYN, MCM7, MED11, MGST3, MLLT3, MMP16, MRPL13, MSL1, NAP1L1, NBEAL1, NDUFB4, NDUFC1, NIPAL2, NKD2, NMT2, NT5E, NUDT19, OGA, OIP5, OR1B1, OSTC, PAX5, PDLIM1, PDLIM5, PDP2, PECAM1, PER1, PFDN2, PIK3CD, PIP5K1B, PLP1, PLTP, PNN, POT1, PPP1R12A, PPP2R3A, PPP2R5C, PRKAB2, PRKAR1A, PRR5, PTPRO, RAB3C, RABL6, RARRES1, RECQL, REXO2, RNF138, RUNDC3B, SATB1, SET, SHFL, SKA1, SLC34A2, SLC35A1, SLC6A6, SLFN5, SNRNP70, SOCS4, SOX17, SPEF2, SPINK2, SPRR1A, STAT1, STK39, STRN, SUGP2, SYF2, SYNE1, SYT17, TAGLN2, TBCD, TCTN3, TEAD2, TFPI, TIMM23, TIMM50, TLL2, TMEM151B, TMEM37, TMTC2, TNFSF13B, TOMM34, TOR2A, TRIM35, TRIM7, TROAP, TSPAN5, TWSG1, TXLNA, UBE2B, UBR2, UHMK1, ULK2, UTP20, VAPA, VCX2, VEGFC, WIPF1, WLS, WNT11, ZFX, ZMIZ1, ZMYM2, ZNF347, ZNF486, ZW10

Column: 1476-4598-12-70-S6.xlsx-c2_all_v3_1_symbols_7ARACNE_FAe-Unnamed_403
Genes (213): ABCB1, ACTR1A, ACVR1C, ADCY7, ADRB2, AHSG, AK4, ALAD, ALS2, AMPD2, APEX2, APOLD1, APP, ARL4C, ARMCX1, ARPC5L, ASH2L, ATP11B, ATP13A1, ATP2A2, BCAR3, BET1, BHMT2, BLMH, BRCC3, BRD2, BUB3, CALN1, CAMTA1, CANT1, CAV2, CD44, CDK1, CDKN1C, CHMP1B, CHRNA4, CLBA1, CLTRN, CNOT6, CNTN1, COL19A1, COQ2, CSNK2A1, CTNND2, CTSB, CTSS, CXCL11, CXCR5, CYB5B, CYB5D1, DCLRE1C, DDAH1, DDX27, DLL3, DUT, DYNC1I1, DYNC2H1, DYNLL1, ECPAS, EEIG1, EIF4A1, EIF4G2, ELOC, ELOVL7, EMILIN2, ENPP3, FADS6, FAM110D, FAM219A, FGF18, FILIP1L, FNTA, FOXJ2, FUT8, FZD5, GALK1, GBP1, GBP2, GLB1L2, GNPTAB, GPR160, GSN, GTF3C2, HAGHL, HERC3, HHEX, HIVEP3, HMGN4, HOXC11, HSPB1, HSPD1, HTATSF1, IAPP, IFNGR1, IL10, IL18RAP, INTS9, IQGAP2, ISCU, KIF15, KIF20B, KIF5B, KIRREL3, KRAS, LDB1, LDHA, LDHB, LHX2, LPAR3, LRRTM2, LYZ, MBNL1, MCM3, MCRIP2, MRPL48, MRPS2, MYC, NCKAP1, NDST2, NEO1, NME1, NPAS4, NQO1, NSD3, NT5DC2, NT5E, NUP93, OIP5, OSBPL11, PEX5, PIP4K2B, PKMYT1, PLEKHM3, PML, PODXL2, POLE3, PPP1R35, PQBP1, PRR13, PSIP1, PSMD12, PTDSS2, PTH, PTPN14, RAB4A, RAD17, RASGRF2, RBBP7, RHOQ, RLIG1, RPL37A, RPRD1A, RPS18, RPS29, RTL8C, RUNDC3A, S1PR2, SACS, SAV1, SCIN, SCRIB, SECISBP2L, SEMA6A, SERPINE1, SGMS1, SH2D1A, SH2D2A, SHMT1, SLC16A7, SLC17A2, SLC25A20, SLC27A6, SLC2A6, SLC36A2, SLC4A7, SLC6A11, SLC7A5, SMAD3, SNRPN, SPPL2A, SRGAP2, STAT1, STK3, TBC1D19, TBCE, TCEAL2, TENT5C, TFCP2L1, TIMM13, TMED2, TMEM165, TNFRSF11A, TP53I11, TPD52, TRAM1, TRAPPC6A, TUBB2B, TYROBP, UBXN6, UCK2, UTP23, VPS26C, VPS8, VSNL1, VSTM2L, VWF, WRAP73, WRNIP1, WSB2, XCL1, ZNF217, ZNF444, ZRANB2

Column: 1476-4598-12-70-S6.xlsx-c2_all_v3_1_symbols_7ARACNE_FAe-Unnamed_404
Genes (214): A2M, ACBD3, ACKR3, ADGRL3, AGFG1, AK1, ANKS1A, ARG2, ARNT2, ARPC1B, ASNS, ATIC, ATP2B4, ATP9B, AURKB, BARD1, BHLHE22, BNIP2, C3orf18, CACNB3, CAMK2B, CBX3, CCDC78, CCNG2, CD1E, CD2, CDC5L, CENPL, CEP55, CGNL1, CHSY1, CHSY3, CISD3, CLN3, CNN2, COL4A5, CSPP1, CXCL8, CYTH3, DAPL1, DBR1, DCAF7, DCLRE1C, DDIAS, DDX3X, DMTF1, DNAJB6, DNAJC9, DPM1, DPM2, DPT, DVL1, EGLN1, ELAVL1, ENPP2, EPHA4, EVI2B, FAM107B, FAM120A, FAM20A, FAM219B, FAM229B, FAM89B, FAT2, FER, FMNL3, FOXC1, FOXH1, FUBP3, FXYD1, GLP2R, GLYATL1, GNA11, GNG10, GPR12, GRHL3, GRIPAP1, GRPEL2, GSDME, GYS1, H2AC11, H2BC5, HCAR2, HDAC4, HOPX, IFIT1, IFT25, IGFN1, IL32, IL33, ILF2, ILRUN, IMP4, INAVA, INHBA, ITPRID2, KANK1, KCNC2, KCNK2, KCNN4, KLHL25, KLRK1, KMT5A, LAMC1, LEMD3, LGALS1, LRRC34, MACROH2A1, MAGED1, MAP1B, MAP3K2, MARCHF7, MARVELD1, MBP, MICU1, MRC1, MRPL35, MRPS7, MTHFR, MXRA7, NCF1, NHLRC2, NME7, NR3C2, NUDT12, ODC1, OLFML3, OTUD4, PARP3, PCDH19, PDGFA, PDK4, PEDS1-UBE2V1, PGK1, PGM1, PHYHIP, PIN4, PLA2G6, PLAGL2, PNISR, POLR1D, POLR2H, PPFIA1, PRR3, PSAT1, PSD2, PTGR1, PTGS1, PTTG1IP, PUM3, PYGL, QKI, QSER1, RAD23B, RALBP1, RALGAPA2, RCAN1, REG3A, RIPK4, RMND1, RPL30, RRN3, SAMD4A, SCAND1, SCN3A, SDCCAG8, SH3GLB1, SHOX2, SLC1A3, SLC22A2, SLC25A1, SLC4A8, SLC8A1, SNCAIP, SNRPA, SP100, SPIC, SPON1, SPP1, SPTLC2, STARD13, STARD3, STIL, STK17B, TAF6L, TAPT1, TBPL1, TBXT, TCP1, TENM1, TIMM8A, TLN1, TMEM222, TMX1, TOB2, TPPP3, TRIM33, TRMT2B, TSLIG2, TSTD1, TTC1, UCHL5, UGP2, UQCRB, USP24, UTP20, WDR33, WEE1, XPO1, ZC3H6, ZFP62, ZNF263, ZWILCH, ZYX

Column: 1476-4598-12-70-S6.xlsx-c2_all_v3_1_symbols_7ARACNE_FAe-Unnamed_405
Genes (208): ABCA6, ABCC5, ACSL4, ACTR1A, ADTRP, AEN, AFG2B, AK1, AKR1B1, ALAD, ALOXE3, ARF1, ARFGEF1, ARHGEF10L, ARID4A, ARL6IP5, ART4, ASH1L, ATP1B3, ATP6V0A4, ATP6V0E2, ATP6V1G1, BAK1, BFAR, BICDL1, BIRC3, BOP1, CABCOCO1, CALD1, CALU, CAPG, CAPN7, CCL11, CCNE2, CCT3, CD2BP2, CD59, CDC6, CDV3, CEBPA, CENPF, CHAF1A, CIMAP1B, CLIP1, CNTLN, COPS3, CPAMD8, CPD, CPNE5, CREB3, CRHR2, CRLF1, CTHRC1, CXCR1, DAAM1, DAGLA, DDX21, DNAJB9, DNHD1, DOK6, DRAM1, DRC3, DUSP1, DUSP5, ECHDC3, EI24, EIF3B, EMC4, ENO2, FAM3B, FBP1, FFAR4, FGF18, FGG, FICD, FITM2, FREM1, FSTL1, G0S2, GAD1, GAGE5, GBP7, GIPR, GPR19, HACD2, HLA-DQA1, HMGA2, HMOX2, HSD17B2, HSPH1, ID1, ID3, IL10RA, ITGA6, ITGB4, KCNN4, KIF14, KLF2, KLHL18, KLRB1, LIMA1, LPGAT1, LRRFIP1, LRTOMT, LYVE1, MALT1, MAP2K3, MECOM, MEIS1, MFAP5, MFNG, MIA2, MRPL24, MSH6, MT1G, MVP, MYLK, NANOS1, NDUFB6, NDUFS8, NF1, NKAPD1, NMT2, NPNT, NUF2, OLIG3, OPN4, P4HB, PARPBP, PAWR, PAX8, PBXIP1, PDGFA, PDGFC, PEG10, PHKB, PIK3R3, PKP1, PLA2G10, PLCB1, PMFBP1, PNPLA3, POLD2, PRMT7, PRR5L, PTTG1, PUM2, RAB31, RABEP1, RAN, RANGRF, RAP1A, RBM45, RNF111, RNF141, RPRD1A, RPS10, RPS14, RSBN1, RSRP1, RSU1, S100A10, S1PR5, SDC1, SESN1, SIAH3, SLC16A9, SLC1A1, SLC25A13, SLC7A1, SLC9A2, SLF1, SMCO3, SOCS2, SOCS7, SPTLC1, SSBP2, SYNC, TACC2, TAF11, TASOR, TBC1D13, TGFB1, TGFBR2, TGIF2, TIE1, TMC6, TMEM97, TMT1A, TNFSF13B, TNNT2, TOPBP1, TPM1, TRMT1L, TSPAN31, TUT7, UBE2C, UBQLN2, UBR5, UPP1, VCP, VSNL1, WLS, YME1L1, YWHAZ, ZNF318, ZNF71, ZWINT

Column: 1476-4598-12-70-S6.xlsx-c2_all_v3_1_symbols_7ARACNE_FAe-Unnamed_406
Genes (211): ABCG1, ADSS2, AFAP1L1, AHI1, AK3, AKAP10, AKTIP, ALG8, AMZ2, ANGPTL4, APC, ARHGEF18, ARL1, ASH1L, ASPH, ASTN2, BHLHE22, C1S, C3orf62, C5orf34, CALCOCO1, CALHM5, CALML4, CAMK4, CCDC15, CCL20, CD3D, CD3E, CD46, CD99, CDCA5, CHODL, CHORDC1, CHRNB1, CHTF8, CLEC2A, CSF2RA, CTDSP1, CTPS1, CUL5, CX3CR1, CXCR2, CYB5R3, CYP1B1, CYP27B1, CYP39A1, CYYR1, DBR1, DDAH1, DENND2C, DEPTOR, DNA2, DNAJB9, DPEP3, DPP10, DUT, EAF1, EMILIN3, EXO1, FAR1, FER, FNTA, FOLR2, FOXN4, FUT8, FZD6, GALNT2, GAPDH, GET4, GLG1, GLTP, GNG8, GPR101, GPR87, GRK3, GSS, GTF2H5, GTF2IRD2, H2AC11, HDAC6, HIGD1A, HIPK3, HIRIP3, HNRNPAB, HNRNPR, HOXA13, HPS1, HS2ST1, HSPA1A, IER3, IGFBP1, IGFBP3, ISM1, ITGA4, ITGB1, ITGB1BP1, JARID2, KDM6B, KIF15, KLF9, KLHL14, KLHL21, KYNU, LBP, LPP, LRRC3B, LUC7L3, LYVE1, MAFK, MAPRE3, MARCHF3, MBD2, MEF2A, METAP1, MGRN1, MIOS, MMRN1, MRPL23, MRPS30, MT1HL1, MTCH1, NBN, NCF2, NDFIP1, NDRG2, NDST2, NIN, NMT2, NPR2, NUP54, OIP5, OR8D4, OSTM1, PAGE5, PARP1, PARP11, PARP14, PCNX1, PCSK6, PDE1A, PDGFRL, PFDN5, PHB1, PHGDH, PLK4, PLSCR1, PLXNB2, POLD1, PPM1B, PRDX3, PRKCB, PRKD3, PRKDC, PRNP, PRR11, PRRC2A, PSAP, PSMC4, PSMF1, RARA, RASL12, RFESD, RGS16, RIOK2, RPL23, RTTN, RUNX1T1, RUSC2, SCLT1, SERF2, SESN1, SGK1, SLC38A2, SLC67A1, SLC9A3, SLCO4A1, SLIT1, SNX19, SNX2, SPINT1, SPIRE2, SRC, SRI, SRM, SRRM1, ST6GALNAC6, TATDN2, TC2N, TDG, TDO2, THAP2, TM7SF3, TMEM171, TNFRSF10B, TNPO1, TNRC6A, TOB1, TPCN1, TPD52L2, TUBA4A, UPP1, UROD, VCAN, XPA, YES1, ZFAND2A, ZMYND8, ZNF385B, ZNF551, ZNF621, ZNF639

Column: 1476-4598-12-70-S6.xlsx-c2_all_v3_1_symbols_7ARACNE_FAe-Unnamed_407
Genes (214): AAAS, ACOT13, ACTR2, ADAM19, ADRA1D, ADRA2A, AK3, ANKRD36, AP1S2, ARGLU1, ARHGAP19, ARHGAP20, ARLN, AS3MT, ATP6V1B2, AURKA, BCL10, BCL2L11, BPIFB1, BPIFB2, C10orf67, CALB1, CAMK2N1, CASP3, CD1C, CD55, CD79A, CDC16, CDK16, CDKN1A, CHTF8, CIPC, CLEC5A, CLIP1, CLNS1A, CNTNAP2, COL27A1, CUL5, CXCL10, CYB5R1, DCTN4, DDX56, DGKB, DHRS12, DNAJC3, DPEP3, DSP, DYNLL2, EDN1, EID3, EIF4G3, ELAPOR1, EPB41L1, ERGIC2, ERGIC3, ETS2, EVA1C, FBLN2, FEN1, FERMT2, FIP1L1, FOXG1, FOXO1, FUT1, FXYD5, GABBR2, GAS1, GDE1, GGNBP2, GLOD4, GPN1, GPR137B, GPR155, GSTA4, GUK1, HACD2, HCFC2, HKDC1, HSPB1, HTRA1, IDH3B, IFIT1B, INHBA, INPP5A, ITGA1, ITM2A, JAK1, KIF18A, KIF23, KIFBP, LAGE3, LCK, LDOC1, LGALS14, LHX3, LIG1, LIG3, MALSU1, MCTP1, MED10, MPEG1, MPHOSPH9, MSC, MSH2, MSH6, MSI2, MYBL1, MYO5C, NCAPD3, NDRG1, NDUFS4, NECAB2, NFATC1, NFS1, NME1, NOP53, NUDC, NUP155, OARD1, OR5F1, OSBPL2, OXSR1, OXTR, PABPC4L, PARM1, PCDH8, PCYT1A, PEX6, PLA2G4C, PLEKHG5, PNMA2, PPP3CA, PRAF2, PRDX6, PRIM2, PRKG1, PRR5, PRSS2, PSAT1, PTMA, PTTG1, PUDP, PYGO2, RAB22A, RAET1G, RAI14, RAVER1, RBM12, RC3H2, RDH10, RILPL2, RND3, ROCK2, RPAIN, RPGR, RPGRIP1L, RUVBL2, RYR1, SAT2, SEPHS2, SFPQ, SHLD2, SHPRH, SIAH2, SIK1, SKAP2, SLC26A2, SLC4A7, SLC5A6, SMPD1, SNCA, SNN, SNRPD1, SNX19, SOD2, SPRED1, SPTB, SPTLC1, ST8SIA4, STING1, STK17A, STMN2, STYK1, SYVN1, TBCE, TBL1X, TCIM, TFEB, TGM3, TLCD5, TLE2, TMEM177, TMSB15A, TNKS, TOMM20, TPM4, TRIM39, TRNP1, TSC22D3, TSPAN33, TTC3, UBA52, UTP18, WNT1, XAF1, YTHDC1, YWHAZ, ZBTB35, ZCCHC18, ZCCHC3, ZFAND2B, ZFR, ZNF274, ZNF281

Column: 1476-4598-12-70-S6.xlsx-c2_all_v3_1_symbols_7ARACNE_FAe-Unnamed_408
Genes (212): AATF, ACE2, ACP1, ACY1, ADISSP, AGPAT4, ALOX15, AMN1, ANKRD40, ARFIP1, ARPC4, ARPC5, ASXL1, ATP5MC1, ATXN7, BMP2K, BMP4, C11orf52, C12orf75, C18orf54, CA4, CALM2, CASP8AP2, CBX5, CBY1, CCDC137, CCL3, CCNA2, CDK17, CEP41, CGAS, CLEC4G, CMTR1, COL21A1, COP1, CRYGA, CSH2, DBI, DDT, DDX60, DHX9, DKC1, DKK2, DNAJC14, DNM1L, DOCK4, DPYSL2, DRAM2, DSG2, DST, EBNA1BP2, EIF5B, ELAVL3, ELP3, ENC1, EOGT, EVC, EXOSC8, FBXO15, FGFR2, FIBCD1, FNIP1, FOS, GABPA, GLDC, GNA13, GNPAT, GPC6, GPX7, GRK6, GSK3B, GSR, GSTM3, H4C8, HIVEP2, HNRNPA0, HOXB7, HPF1, HYI, ICA1L, IDE, IFI6, IFTAP, IGF2BP3, IGSF3, IL1R2, IL6ST, INSIG1, INSL3, ITIH4, JUNB, KIAA1549L, KIF4A, KLF2, KLK8, LCP2, LIMA1, LRP8, LYST, MARK3, MAST2, MATN2, MEPCE, MKNK1, MMP2, MMP7, MOB1A, MRPS18B, MRTFB, MT1G, MTFR1L, MZT1, MZT2B, NAMPT, NAPG, NCAPD2, NDUFV2, NINJ2, NOC3L, NPNT, NSD2, NSD3, NT5C3B, NUBP1, NUDT7, NUP210, NUP93, NXF1, OAT, OPTN, OR5AP2, OR6V1, PCDH8, PCOLCE, PDE3A, PDK4, PGM5, PIM1, PKP3, PLBD1, PLP2, PLPP1, POLD2, POLG, PPM1G, PPP4R3A, PRB4, PRDM8, PTAFR, PTCH1, PTN, PTPRG, RAB18, RAPGEF2, RASA1, RBX1, REEP6, RGS16, RNF122, RPL12, RUNX1T1, S100A6, SASS6, SCP2, SEC24D, SEPSECS, SERINC1, SERPINA5, SFXN3, SGK1, SGMS2, SH3GL2, SIX2, SLC16A13, SLC19A1, SLC1A1, SLC25A20, SLC3A2, SLK, SOHLH2, SORCS2, SP100, SPSB2, SRPX2, SRRM1, SRSF4, STYXL1, SUMO1, SUMO3, SYNM, TATDN3, TES, TGIF2LY, TIAM1, TIMM21, TMED6, TMEM209, TMSB15A, TNFSF13, TOB1, TOM1L1, TOX, TP63, TUBA3C, UBE2L6, UBE2R2, UBL5, USP16, USP9Y, WIPI1, WNK1, YTHDC1

Column: 1476-4598-12-70-S6.xlsx-c2_all_v3_1_symbols_7ARACNE_FAe-Unnamed_409
Genes (206): ABCA9, ADGRB1, ADGRL1, AK1, ALKBH7, AMBP, ANKRD46, APBB2, ARAP1, ARMC10, ARRB1, BCAP31, BIRC5, BMPER, BRD2, C3orf80, CACHD1, CANX, CARD6, CCDC59, CCNG1, CD1D, CD81, CDH5, CDS1, CEP135, CFL2, CHSY1, CLN3, COL15A1, COL4A1, COL9A3, COMP, COX5B, CREB3L2, CRH, CSPP1, CSRP1, CTR9, CYC1, DARS2, DCTPP1, DOCK1, DZIP3, ECHDC2, EGLN3, EIF2AK4, EIF4B, ENPP2, EPRS1, FBXO25, FEN1, FKBP4, FNDC5, FOLH1, FOXD4L3, FRMD3, FUS, FZD6, GABPB1, GCFC2, GGCT, GLB1L, GMEB1, GNB5, GPR137B, GTF3C4, HDAC2, HNRNPD, HOXA10, IER5, INPP1, ITPR2, KANK3, KANSL1, KLHDC9, LATS1, LBR, LCN8, LGALS3, LIN37, LRRC32, LRRC8A, LRRN3, MAFK, MAGOHB, MAL, MANSC1, MARF1, MASTL, MAT2B, MBD4, MEIS1, MEST, MFSD2A, MROH1, MRPS27, MTFR1L, MUC5B, MYBL1, MYDGF, N4BP2L1, NAGA, NDRG2, NDUFA5, NDUFAF2, NFYC, NKX2-1, NMNAT2, NRP2, NUDT2, NUDT22, NUP58, OR52L1, P2RY14, P3H2, PBX3, PCID2, PDAP1, PDIA4, PDIA5, PEX13, PEX19, PGAM4, PHF19, PHKB, PKP3, PMPCB, POLB, POU3F3, PPP1R15B, PPP2R2A, PRB3, PRKDC, PRKRA, PRMT2, PRRG3, PSMA6, PTCD3, PTP4A2, PURA, RAB29, RAB40B, RB1, RBMX, REL, RELCH, RILPL1, RIOK3, RPRML, RPS26, RRAS, SCARB1, SCFD1, SDR39U1, SELENOT, SEPHS1, SFXN1, SIK1, SIMC1, SLC25A28, SLC25A32, SLC2A3, SLC35B1, SMAD6, SMC2, SOX4, SP110, SPARC, SPTSSA, SRF, SRGN, SRSF11, SSX2, ST3GAL6, STIP1, SYPL2, TACO1, TACSTD2, TCP11L2, TCTN1, TEAD2, TFF1, TGFA, TIMM21, TIMP1, TMEM154, TMPRSS6, TNFRSF1A, TNIP2, TPM1, TRIO, TRIP10, TSPAN4, TYROBP, UQCRC2, VAMP8, VARS1, VASH1, YTHDC2, ZDHHC17, ZFP36L2, ZHX2, ZNF222, ZNF560, ZSCAN5A

Column: 1476-4598-12-70-S6.xlsx-c2_all_v3_1_symbols_7ARACNE_FAe-Unnamed_410
Genes (208): ABCA8, ACTN1, ALDH3A2, ALDH3B1, ANKRD13A, APLNR, APOH, APOL6, ARFIP2, ARL4A, ARMC9, ATL1, B3GNT8, BABAM2, BCKDHB, BDH2, BOLA1, BUB1B, C3, CA2, CAB39L, CCDC126, CCN1, CCN4, CCNQ, CCS, CD248, CD83, CDKN1A, CDKN1B, CEACAM1, CELA1, CEP57, CKS2, CLINT1, CNIH4, COL22A1, COPS8, CPEB4, CRY1, CSNK2B, CSRP2, CTF1, CTSC, CYP2R1, DAD1, DCUN1D3, DEFB105A, DEFB132, DGAT2, DHX8, DHX9, DIMT1, DLAT, DOCK5, E2F5, EBP, ECHS1, EPRS1, ERCC4, EVA1A, EXTL1, EZR, FAM117A, FAM174C, FAM89B, FEZF2, FGFR1OP2, FNDC3A, FOXA1, FXYD5, GALK2, GCFC2, GLB1, GOSR2, GP1BB, GSTO1, HAUS6, HDGFL3, HEPH, HMGB3, HMGCR, HNRNPH3, HPGD, HSPA5, HSPA8, ICA1, IFT80, INTS13, IRF2BPL, ITPR2, ITPR3, KCTD2, KIF20A, KLHL40, KRT17, LAMTOR3, LANCL1, LARP6, LIMCH1, LIMS2, LITAF, LOX, LPGAT1, LPL, LRRC40, MACROD1, MADD, MAMLD1, MARCHF7, MARK2, MET, MFAP1, MIOS, MMP10, MRPL9, MST1R, MTPN, MUC19, MYBL1, NCAPG, NEGR1, NET1, NRG3, NRIP3, NUDT21, ORAI3, ORC5, OSR2, PARM1, PDLIM3, PEMT, PHACTR3, PIEZO2, PIP4K2C, PLA2G7, PLGRKT, PPFIBP2, PPIH, PPP1R3B, PRKAG2, PTH2R, PTPN22, PTPRD, QTRT2, RAI14, RBM8A, RBMX, RCC2, RGN, RIPK2, RIPK3, RNF38, RPIA, RPL15, RPP30, RPS6KA2, RRAD, RXFP4, S100A10, S1PR2, S1PR4, SCMH1, SCRG1, SELL, SELP, SERPINE2, SFXN2, SIK3, SLC22A5, SLC25A10, SLC30A9, SLC35A5, SLC39A10, SLCO1A2, SLCO3A1, SOWAHC, SPON2, SPTLC2, TACR2, TCIM, TK1, TMCO6, TMEM263, TMEM63B, TNNT1, TNRC6B, TNS2, TOR3A, TP53INP2, TSC2, TUBA3C, UBA1, UBE3D, ULBP1, UMPS, USP22, USP5, VCL, VEGFA, VRK3, WEE1, WNT9A, XPNPEP3, ZCCHC2, ZCCHC8, ZNF512B, ZNF678

Column: 1476-4598-12-70-S6.xlsx-c2_all_v3_1_symbols_7ARACNE_FAe-Unnamed_411
Genes (207): AARSD1, ABAT, ACAA1, ACADSB, ACOT13, ACSL1, ACY1, APBA2, AR, ARL4C, ATP11A, ATP1B1, ATP7B, AVP, BBOF1, BMP5, BPGM, BTBD10, CA2, CALM1, CALM3, CAMK1G, CAMSAP2, CCDC102A, CCN6, CCR1, CD180, CD38, CDC45, CDC6, CDCA7, CLCN2, CLNS1A, CMPK2, CNOT7, COL1A1, COL6A3, CYP19A1, CYP7A1, DHODH, DIP2C, DIS3L, DNAJB1, DOCK11, DUSP1, DUSP9, EIF4B, EMP1, ENAH, EPAS1, FA2H, FAM171B, FAM234B, FHL1, FKBP1A, FLRT3, FYN, FYTTD1, FZD7, G0S2, GMNN, GNE, GPD1, GPM6B, GPRIN1, GRK6, H2AC7, HMCES, HMGN5, HNMT, HOMER1, HSF2BP, HSPBP1, HUWE1, HYAL3, IFIH1, IFT81, IL18, IMPACT, ITGB7, ITM2A, KCNA6, KCNJ8, KIAA1217, KISS1, KLF15, KNTC1, KRT17, L3HYPDH, LIPT1, LNPEP, LNX2, LRRC75A, LY96, MACF1, MAGEA3, MAN1C1, MAOA, MAOB, MAP2K2, MAST4, MATK, MBD4, MCEE, MCM3AP, MDFIC, MELTF, MINDY2, MMP15, MOCS3, MTX1, MYBL2, MYO5B, NIPSNAP2, NKX2-8, NUDT21, OPRM1, OR52B6, OSBPL9, PASK, PAXIP1, PCDH1, PDCD4, PHTF2, PILRB, PLCL2, PLGRKT, PLIN2, PLK4, PLPP5, PLSCR1, POLA2, POLD2, POLR1C, POLR2C, POLR2F, POM121, PPFIBP2, PPIP5K2, PPP2R1A, PPP4R3B, PREX1, PRPF3, PSME3, PTF1A, RAB2A, RAB37, RAB3B, RAD54B, RBBP4, RDH10, RIMS1, RMND1, RNASEH1, RUVBL2, RYBP, SARAF, SBNO2, SCAMP1, SCRG1, SEC23IP, SEC62, SERBP1, SERPINB7, SESN2, SHC1, SHROOM3, SIAE, SLC14A1, SLC25A36, SLC30A2, SLC35D2, SLC39A1, SMARCD1, SPATA7, ST3GAL4, STEAP3, STK17B, STOML1, SUN5, TCEA1, TEAD1, TEC, TFAP2B, TGDS, TGFA, TIMM22, TKTL1, TMEM35B, TPBG, TRPC3, TRPC4AP, TRRAP, TSR1, TUBA1A, TUBB2A, UBA7, URI1, UVRAG, WDR31, WDR46, WFIKKN1, ZBTB37, ZFP36, ZMAT4, ZNF281, ZNF560

Column: 1476-4598-12-70-S6.xlsx-c2_all_v3_1_symbols_7ARACNE_FAe-Unnamed_412
Genes (204): ACER3, ACTB, ACVR1B, ACYP1, AKR1E2, AKR7A2, AKT3, ALAS1, AMIGO2, ANKRD6, APOL5, ARCN1, ARHGEF26, ARID5B, ARRDC4, ATP2C2, ATP5PD, ATP6V0C, ATP8A1, BANP, BCKDHB, BRCA1, C1QBP, CAGE1, CALM2, CAMK2B, CCDC127, CCND1, CCT2, CD36, CDH1, CDKN3, CDX1, CEACAM21, CHI3L2, CKAP5, COL5A1, COPS4, CRYM, CTH, CXCL1, DDX3Y, DDX5, DENND3, DEPDC7, DHRS7, DKK3, DLL3, DOCK1, DOK7, DOP1A, DYNC2I1, DYNLT3, EGR1, EGR2, EIF1AX, ENY2, EPRS1, ERAP1, FAM181B, FASTKD4, FBLL1, FBXO5, FGFBP1, FKBP4, FTSJ1, FUNDC1, FXYD5, GATA2, GINS4, GSN, GSTA4, GTF2F2, HGS, IBTK, IDS, IL6ST, ING1, INHBB, KCNQ1, KNG1, KRT6B, LAD1, LMO2, LRRC32, LSM5, LY6E, MAGEA6, MANSC1, MAT2A, MATN3, MBOAT2, MFAP1, MFGE8, MIEF1, MMRN2, MORC4, MPZL1, MRPS16, MRPS2, MTA1, MYL2, NCOR1, NDC80, NDUFC1, NFKB1, NMU, NUDT1, NUP107, OR10A2, ORMDL3, OTUD7A, OXCT1, OXSR1, PAMR1, PCMTD2, PDCD6IP, PDE4D, PKM, PKMYT1, PLA2G6, PLIN2, POLR2F, PRP4K, PSIP1, PSMD11, PYROXD1, RABGGTB, RAD9B, RAI1, RASGEF1A, RBMS1, RETREG1, RIMKLB, RPN1, S100A11, SAMD9L, SELENOW, SEPHS2, SERBP1, SGCD, SGSM1, SH3KBP1, SLC25A12, SLC25A14, SLC2A12, SLC39A6, SLC39A8, SLC7A1, SLC9A2, SMAD7, SNRNP70, SNX1, SORBS1, SOX1, SOX5, SPIN3, SPPL2B, SPSB2, SRPX, SRPX2, SST, ST6GALNAC4, SUCNR1, SVIP, TAF9B, TARDBP, TBC1D22A, TBXA2R, TCERG1, TCF21, TGFBI, TIMM22, TLE1, TMEM184C, TMEM186, TMEM59, TOP1MT, TOR1AIP2, TPM1, TRIM27, TSEN15, TSR1, TUBA1A, TUBG1, TXNDC17, TXNIP, UBE2A, UBE2B, UBE2G1, UCK1, UCN, UGP2, VANGL1, WAS, WBP4, WDR75, WNT4, WWC2, XRCC2, ZFAND2A, ZNF205, ZNF266, ZNF426
